Paper: PMC9058222
Source: Rummagene, which extracts columns of genes from supplementary tables. Genes are given as human symbols even where the study used another organism, and not in the table's order.

Column: v1.xml-Table_1-Protein
Genes (7): SLC9A8 SLC4A4 SLC4A3 HVCN1 SLC4A5 SLC4A1 SLC9A1
